Paper: PMC12563562
Gene lists read by software from the paper's tables and supplementary files (Rummagene). Names were converted to human gene symbols, whatever the organism studied; row order is not kept.

Column: cimb-47-00870.nxml-Table_6-Gene; cimb-47-00870.nxml-Table_8-Receptor
Genes (10): CXCR4, MAPK1, ESR1, AKT1, HSP90AA1, SRC, MAPK8, EGFR, MMP9, ALB
